Source: Rummagene, which extracts columns of genes from supplementary tables. Genes are given as human symbols even where the study used another organism, and not in the table's order.

Genes (6): DES, DST, ENG, HHEX, SLC25A5, TES
Column: ijms-20-01739.nxml--Compound
Caption: were positively identified as EDCs in previous publications and our tests [17,19,23,25] (Figure 6, **Table 1**)  Endocrine-disrupting effects of each tested compound on the estrogenic, androgenic, and thyroid axisE2BPAENDDESTESNAN17α-MTT3MMIHEX

Paper: PMC6479714
